Gene lists read by software from the paper's tables and supplementary files (Rummagene). Names were converted to human gene symbols, whatever the organism studied; row order is not kept.

Genes (15): ALPL, BGLAP, BMP2, FGF23, FGFR1, IGF1, MEPE, MGP, NHERF1, PHEX, PTH1R, SOST, TNFRSF11B, TNFSF11, VDR
Column: nihms630785.pdf-4-Unnamed_0

Genes (17): ALPL, BGLAP, BMP2, DMP1, FGF23, FGFR1, IGF1, MEPE, MGP, NHERF1, PHEX, PTH1R, RUNX2, SOST, TNFRSF11B, TNFSF11, VDR
Column: nihms630785.pdf-6-Gene_name

Paper: PMC4344911
